Paper: PMC11837439
Gene lists read by software from the paper's tables and supplementary files (Rummagene). Names were converted to human gene symbols, whatever the organism studied; row order is not kept.

Column: 12864_2025_11336_MOESM1_ESM.xlsx-Supplmentary_table_1-Supplementary_table_1_PCR_primers
Genes (8): PARP1, IL22RA1, CXCR3, ATP6V1D, SLC6A6, MVK, ATP1A1, STX11
